Gene lists read by software from the paper's tables and supplementary files (Rummagene). Names were converted to human gene symbols, whatever the organism studied; row order is not kept.

Genes (18): CA2, KCNQ1, SLC9A1, LGR5, SLC26A3, CFTR, CA4, KCNE3, SLC4A4, GATA4, SI, SLC9A2, ATP1A1, ATP1B1, SLC9A3, CA9, CA1, SLC12A2
Column: main.nxml--Gene
Caption: Image Studio software (LI-COR). The primary antibodies used in this study are listed in **Table 2**  Primary Antibodies for ImmunoblottingATP1A1CA2CFTRDRAGAPDHNBCe1NHE2NHE3NKCC1

Genes (9): CFTR, SLC12A2, ATP1A1, CA2, SLC9A2, SLC9A3, SLC26A3, SLC4A4, GAPDH
Column: main.nxml--Antigen
Caption: Image Studio software (LI-COR). The primary antibodies used in this study are listed in **Table 2**  Primary Antibodies for ImmunoblottingATP1A1CA2CFTRDRAGAPDHNBCe1NHE2NHE3NKCC1

Paper: PMC6009799
